Gene lists read by software from the paper's tables and supplementary files (Rummagene). Names were converted to human gene symbols, whatever the organism studied; row order is not kept.

Genes (19): ABCA10, ANKRD30A, CMYA5, DNAH3, ECT2L, GOLGA2, GSAP, KIAA1549L, NR1I2, PLCD3, PLEKHG6, RNF213, ROS1, SURF6, TG, USH2A, ZIM3, ZNF438, ZNF469
Column: abd-92-05-s1-0154.nxml--Gene
Caption: and 79 other regions by WES detected 3 homozygous and 16 compound heterozygous variants (**Table 2**)  WES identified experimentally validated variants using Sanger sequencingPLCD3KIAA1549LUSH2ANR1I2CMYA5ROS1ECT2LPIONTGGOLGA2SURF6ZNF438ANKRD30APLEKHG6DNAH3ZNF469ABCA10RNF213ZIM3

Paper: PMC5726709
